Paper: PMC12884767
Source: Rummagene, which extracts columns of genes from supplementary tables. Genes are given as human symbols even where the study used another organism, and not in the table's order.

Column: ADVS-13-e09574-s004.docx-1-Antibodies
Genes (5): ACAT1 AR CYP17A1 HMGCR YTHDC1

Column: ADVS-13-e09574-s004.docx-3-Gene
Genes (16): ABCB1 ABCC1 ABCC2 ACAT1 AR BCL2 BRCA1 BRCA2 CYP17A1 ERCC1 GAPDH GSTP1 HMGCR ODC1 XIAP YTHDC1
